Gene lists read by software from the paper's tables and supplementary files (Rummagene). Names were converted to human gene symbols, whatever the organism studied; row order is not kept.

Genes (5): GUCY2C, SFXN1, TSHZ1, FBN2, UGT8
Column: pone.0112796.pdf-1-Unnamed_5

Paper: PMC4234737
